Paper: PMC8203745 (part 2 of 2)
Gene lists read by software from the paper's tables and supplementary files (Rummagene). Names were converted to human gene symbols, whatever the organism studied; row order is not kept.

Column: 41525_2021_217_MOESM13_ESM.xlsx-proteinGroups-Unnamed_6
Caption: following analysis. An average of 1852 proteins were identified for each patient (Supplementary Data **12**)  Supplementary Data 12
Genes (2142): ERP29, PSMB4, STT3A, SAFB2, PPIH, PPP1CB, KRT78, PAFAH1B1, ATAD3A, ADRM1, NIBAN1, POLR2A, ZNF185, AIMP2, CRIP1, PPP5C, GBE1, DDX42, FUBP1, SNRNP200, CBR1, SNX27, MRPL46, DDX39A, KRT6B, TUBB6, CMAS, GTF2I, NAMPT, DLG1, AKR1C1, TRIM23, PPIF, ACACA, PSMD14, RAN, SEC24C, KRT15, SGPL1, SF3B3, RRP12, CTNNA1, PKP2, NOP56, SLC1A5, VDAC2, FAF2, PAFAH1B2, XPO1, SACK1H, RPS7, STMN2, PSMC4, TPD52, POR, IBA57, FLG2, MRPS9, EML2, HMGA1, SRC, TWF2, TCEA1, SPTBN1, NMT1, EIF3D, GSN, NANS, FOLR1, RPS6, SETD3, LSM12, SCARB2, CLTA, RP2, PGM2, CDC37, S100A4, SEC31A, GNG12, ACADL, SNW1, AK2, CLIC6, SRRT, ERLIN1, COPB2, WBP2, LSR, PYCR1, SEC61B, MAPRE1, CSTF2, NUP93, GSTO1, SAMM50, ALDH5A1, KRT17, DYNC1LI1, NPC2, P4HB, AGL, GBP6, EPHX1, STMN1, DPYSL2, PRPF6, CTSL, ATP5IF1, AK1, ASPH, TPI1, SEC14L2, ADAM17, NDUFB9, VDAC1, COPS7A, S100A9, PLS1, QSOX1, ZFPL1, TUFM, PTGFRN, BCAM, COL1A2, NUDT5, CHMP6, RHOT2, UCHL3, BAX, PPL, PSMD6, PCYOX1, KARS1, NAGA, RDX, GLS, TMED5, KANK2, SEC23IP, TFRC, SART1, CD151, ATP1B3, CPNE1, BCAT2, MT2A, MBOAT7, LRRC47, GNAI3, RTCA, ITGB6, PPID, RAB1A, TES, SCAMP4, GMDS, STOM, LY75, S100A8, LAD1, PRDM2, AKR1C3, SNRNP70, ATAD1, MAT2B, RBM14, NAA50, NPC1, PRPF38B, SERPINB4, HINT2, ALYREF, RAB3GAP1, UGDH, TARDBP, MLEC, CARS2, PSMD10, GTPBP2, SGSH, EIF2A, PPP2R1A, SLC25A3, RPS13, MSN, LAMTOR1, PABPC1, BLVRB, ACSL3, PLS3, FLNB, SMU1, HNRNPH3, FAM3C, GCDH, GART, PDE12, ABHD11, NACA, TLN1, GMPS, PRSS3, UBE2M, HSPE1, POLR2C, CERT1, ABCC1, DPCD, AKR1C2, HNRNPC, REXO2, SEC23B, HMGCL, TRAM1, PGLS, DDX23, SH3GLB1, DSP, RANGAP1, GFM2, USP7, PSMD4, MARCKS, KLC1, GRPEL1, CAP1, CCT5, EIF4G2, LPCAT2, CIAO2B, KRT19, SRPRB, EPS8L1, HRNR, SIGMAR1, DLAT, GYG1, BCL2L1, CTSS, TBC1D2, RPL3, COPS2, ILK, HNRNPL, PRKCI, SCAMP2, CCT7, GSDME, LRRC59, GNPDA1, CTPS1, DUSP3, SLC39A7, TUBB2A, PPP2R5D, PKP1, RPL5, HADHB, P4HA2, RPS25, DRG2, PCBD1, GGCT, EPS8L2, FER1L6, LMNB2, CNP, SLC35F6, CAT, PMPCA, CUL1, PRKCSH, TUBB8, OPA1, CPD, NDUFB5, PGRMC1, XPNPEP1, PPP2CB, EHD1, CAMK2D, CDH1, APPL1, HSP90AB1, YTHDF2, SMS, RPL27, NDUFB10, FAM114A1, TBCB, AHNAK, SERPINB1, H2BC15, PSMD12, HNRNPK, TRAFD1, MRPS27, PTGR1, ZNF207, PCYT2, ATP2B4, COMT, TIMM13, SPRR1A, KRT77, BAG3, LCN2, LYPLA1, CBX5, MACROH2A1, RMDN1, LGALS3BP, CAVIN1, GPD1L, TBCC, GGH, MRPS28, CAPN1, NUDC, TOMM34, ARHGEF2, MYH14, DNAJB1, SELENBP1, PDXDC1, EMC2, PDCD10, ARSA, RRAS, TMED4, ACO1, G3BP2, SH3GLB2, MYO5C, PRKAA1, ARF6, CFDP1, SEC22B, ADAM9, SUCLG2, ANXA5, CNDP2, TRIM25, HSPH1, CALR, LUC7L, PHB1, DUSP23, MISP, CDC5L, SCFD1, SLC25A5, SEC24D, ICE1, LASP1, PSMB6, VCP, WASF2, PFDN6, USP9X, MMS19, PDCD6, UBE2N, RPS20, GDF15, RAB11FIP4, CHMP2A, NAP1L1, PSMD5, COL17A1, VMP1, PRPF31, HM13, MCTS1, DYNC1I2, UGGT1, PURA, PSMB3, NDUFS8, IMPDH2, SCO1, TRIM16, TUBGCP2, DSTN, RPL31, SEC13, ALDOC, SRSF9, ACOT7, ANXA6, APOO, PLOD1, FABP5, GOT2, KIF2A, ATL2, EVPL, CLPP, MCM7, PFKM, SFXN3, ECHDC1, RELA, BROX, AGR2, RPS28, STUB1, TP53I3, EML4, RAB7A, EIF4A1, RPS29, DDB1, CTSH, AARS1, ADK, CLTC, DSG2, PSMD2, RPL24, ALDH3A2, RTCB, GAPVD1, RAB21, CIRBP, FUCA1, SLC25A12, ADAM19, SURF1, TMED10, DENR, SEH1L, TRMT10C, RDH11, PICALM, TUBA4A, IDH3A, PCCB, SLC16A3, MTX2, CYB5R1, MIF, PACSIN2, PSME2, MYO5B, MAN2B1, SUB1, DHX9, DLD, APOL2, DCLK1, APOOL, ALDH1B1, FLOT1, PTPN1, SKIC8, RPLP2, PDHX, PSMA2, CRK, RPS19, SF3B6, ESYT1, VPS26A, ZNF286A, UBE3A, GALNT2, PSME3, NCLN, SNU13, HNRNPH2, CSE1L, RPS17, ADPRS, ATP6V0A1, DNAJC11, PDAP1, CP, TIGAR, PSIP1, RPL23A, PPIC, ZYX, NT5DC1, TIPRL, SUPT5H, SRP9, CAVIN2, RAB6C, ERH, ADPGK, PARK7, CISD2, KRT5, EGFR, BZW1, ISYNA1, VAT1, SRP14, SKP1, PTBP1, PDLIM2, UBR4, SLFN5, KRT8, RPL10A, BUB3, RBM8A, RPL28, FKBP2, SDHA, LMAN2, SLC25A1, GSS, DHRS7, GLIPR2, SNX6, PRKAR2B, ENO2, HLA-A, AFG3L2, DUOX2, PITPNB, ME2, GALNT6, PPIB, KRT10, SMARCE1, THOP1, HNRNPF, SEC23A, CORO1C, ITGAV, HGS, PSMA4, SMC1A, USP10, EEF1G, ANXA7, RSL1D1, DYNC1LI2, RPS6KA3, RPL34, RNH1, NEK7, ARL8B, PHPT1, SART3, ERGIC1, HPRT1, GCLC, PDHA1, EIF1AX, TUBB3, BPIFB1, PPP1R14B, MAOA, OCLN, ADH7, CTSD, CRAT, UBA5, AKR1D1, IMPDH1, RPS15, PFN1, RHOG, SRSF7, RPL9, ARL6IP5, CD2AP, RPS9, OXCT1, VAPB, ACP1, ECH1, MECR, JPT1, ZNF326, ATXN2L, RAB10, ATP5MG, MACROH2A2, SPATA31F1, NDUFA10, METAP1, EIF3E, LDHA, PFKL, LYPLA2, PARP4, AMPD2, RBP1, RPS5, ALDH18A1, CYCS, TPM4, ALDH4A1, PAPSS1, GFER, AP3D1, PALM2AKAP2, YIPF3, SNX3, PDLIM7, RAB8A, GPI, ATP5F1B, SSBP1, RTN4, PSMA5, ADH5, CCDC124, PEPD, RPS24, ETF1, DCUN1D1, MTCH1, TXNL1, SAFB, RPL6, GPS1, IQGAP1, RPN2, SURF4, MYH9, NSDHL, AP1B1, VPS16, IK, HP1BP3, CBX1, DPP3, SBDS, NAA15, AFDN, RAB5B, PIR, EIF4B, PSMD1, LLGL2, MXRA7, TCP1, PSMA6, SLC34A2, TMSB10, COPZ1, PRKCD, SMC3, ABCF2, CRABP2, YWHAE, NAT10, WASL, COPA, PRPSAP1, NIF3L1, PRDX5, SPATS2L, DCTN2, COG5, DDX1, HSD17B12, GSTP1, LGALS8, RPS11, CANX, TOP1, PRDX1, PLBD2, ACADM, UQCRC2, RPS4X, PRRC1, MCM6, ANP32E, ERLIN2, EIF6, CALD1, RBM39, ZNF654, ARL8A, NCEH1, LMAN1, SRSF10, DDAH1, NSFL1C, COXFA4, GFUS, S100A16, CYB5B, CASK, HSPA4, ACAD9, RSPH4A, SF3A2, MYO1D, CALU, ARHGDIA, IGF2R, TPM1, SRSF5, PPP3CA, MTHFD1, ARPC1B, PDIA3, ECHS1, ETFDH, EIF5B, CAVIN3, HNRNPDL, KRT79, BSG, HLA-DRB1, ARL2, EIF4A2, CA9, MRPS23, ESYT2, FHL2, GPD2, NDUFS1, NUP155, TMEM106B, A2ML1, ATP5PD, NUCLEOLIN, TMSB4X, CS, ATP12A, CYP1B1, NXN, FKBP11, FKBP4, TMEM205, RPL13, RBM25, EIF3A, NDUFA9, KCTD12, SRSF4, CCDC68, EFTUD2, SRSF1, SOD1, CRKL, AP2A2, NQO1, ADSS1, PSMB5, LANCL1, DAZAP1, SIAE, TUBA1B, NARS1, ELOVL1, PDLIM5, F3, DNAJC7, GCN1, CARS1, SCRIB, TXNRD1, ATP13A1, NHSL3, UBE2I, PAK2, TPR, CLIC4, PCNA, ATIC, VPS4B, H2BC14, SNAP23, PRKDC, PTPRK, TBCA, CAPZA1, HNRNPD, STARD10, ARCN1, GRB2, YBX1, GFPT1, VBP1, PRKAG1, BDH1, PTGES3, ZNF395, CYBRD1, CAPN2, UPF1, ACIN1, SFN, MRPL24, SNRPA, COL1A1, SORBS2, LETM1, CNN2, OTUB1, ATP5F1D, SNX12, PES1, SEC16A, RRAS2, TSN, STRN3, PRKAR2A, GMPR2, REPS1, GIGYF2, CKAP4, ACOT9, COPB1, CHMP1B, PHGDH, PPIL1, TPP1, SSR1, CYB5R3, SRSF6, ACTN1, UGP2, APRT, ACP2, ALDH9A1, EXOC4, MTDH, PAICS, TXNDC5, DNAJB11, ANXA1, PTK7, SCD, IGF2BP2, RPS23, USP14, ITGA6, ACO2, EIF2S2, TBCD, TXN, PLAA, UQCRQ, DGKA, TP53I11, HK2, SNRPE, NPLOC4, PDCD4, RNPEP, GLRX3, RCN3, H4C1, OGDH, DNAJA2, DHRS9, BPGM, UROD, ATP5PB, EPB41L2, ATP6V1B2, U2AF2, ARPC1A, CCAR1, MCU, HSPA8, GRHPR, NAXE, IL1RN, PCBP3, CTSC, HMGN4, AACS, RPL4, ABCB6, HDGF, SAE1, TXLNA, MCM4, IPO5, SYAP1, PFDN2, PSMB2, ALAD, AGA, PGK1, RPL27A, TYMP, STRN4, ASS1, EPCAM, CFL1, DRG1, PPT1, UQCRC1, UBE2K, PRKRA, LUC7L2, SNX9, DNPH1, TSLIG3B, SRSF3, PSMD7, MGMT, NLRP5, SGTA, EIF3B, ACTL6A, TOLLIP, ALDH6A1, GLB1, ESD, TUBB, HK1, ITGB1, NSUN2, DTD1, FAHD1, RCC2, TALDO1, NCBP1, CTTN, SERPINB5, PHB2, WDR5, ISOC2, TPPP3, KGD4, NNT, TCIRG1, OXA1L, PYGL, UBE2L3, PRPF19, SERPINH1, TXNDC17, ABHD14B, H3C15, PYM1, SPTLC1, SMARCA5, RPS6KA1, ABHD10, PIGR, LRBA, NIT2, CACYBP, S100A10, LPP, CCT8, FUCA2, G3BP1, MOGS, KRT14, PSMC3, DDX17, RAB34, FDFT1, API5, GNL1, PC, SLC25A4, PKP3, BPIFA1, PRAF2, CRYZ, COPS3, COA3, MRPL39, SERPINB2, ENO1, EIF3I, ATP6V1D, GPX4, PLEKHA1, MCCC2, IVD, ACTR1A, CAPZB, GLUL, NPEPL1, SRRM1, ENO3, KHSRP, HYOU1, ABCF1, FBL, ANXA3, KHDRBS1, MCCC1, TM7SF2, HEBP1, TJP1, PTPN11, ZMPSTE24, HARS1, HOOK1, TIMM50, BZW2, HMGB3, SNX2, SNRPD2, NCKAP1, CPOX, PDCD5, H2BC26, FEN1, BMS1, BRCC3, CSRP2, RAB4A, ICAM1, ARF5, RIC8A, RAP1A, SFPQ, RPL23, CHMP4B, SACM1L, GOLGA3, IGF2BP3, TRA2B, ELOC, BDH2, PREP, NPM1, FKBP3, RPS14, HDLBP, DEK, ATP5MK, NFS1, TM9SF2, VIM, FN1, LAMC2, GNB1, GDI2, PPFIBP1, PDS5B, PPP1CA, CKB, SNRPA1, HACD2, PABPC4, CTNNB1, CRYL1, H1-5, RPS2, ALDH1A1, TRIM28, MED13, CYP2S1, IL18, SHMT1, RARS1, ACTR1B, MIA3, RANBP1, PTRH2, SF3A3, PRDX6, SPAG6, STXBP1, MTX1, EFHD2, APEX1, SEC11A, RTN3, DSC3, RPS8, GLOD4, YBX3, PPM1G, OCIAD1, ALDOA, BLVRA, RPL14, TMEM109, HNRNPH1, MPST, CDK4, BID, NDUFAF3, SAMHD1, COX7A2, UBQLN2, CTSZ, PRP4K, RABL6, HNRNPM, RAB25, PLPBP, G6PD, ACADVL, SFXN1, PLIN3, ETFA, CORO2A, KPRP, SPCS2, GDPD3, MT1F, PLOD2, EEF1D, TLN2, AHCY, CTBP2, ACBD3, ATP5F1C, P4HA1, TWF1, MICU2, YES1, HSPA9, ACSL1, TRAF6, TGM2, LAMB3, ATP5PO, TMCO1, GAK, NOP2, TMED9, MEMO1, MAGT1, ERMP1, PYCARD, TPM2, SOD2, EIF3J, KRT7, IDH1, AIFM1, TMED2, NECAP2, EWSR1, ACAT2, PPAT, COX5B, GBA1, AARS2, HSD17B4, COASY, TCERG1, ZC3HAV1, SSR3, PEX11B, TOM1L2, ALDH7A1, SCP2, SLC25A11, KRT75, ARPC3, RAD50, VTA1, NCOA5, PODNL1, TNPO1, BCKDHA, TPM3, UBE2V2, LAP3, WFS1, RELCH, SDCBP, CAPRIN1, SCRN1, DDX39B, IDE, SLC3A2, PAWR, NIPSNAP1, ACOX3, EIF3F, CCDC25, KRT6A, OS9, JAGN1, PSMC6, SLC25A13, STXBP3, RPL8, PLGRKT, ALDH1A3, REEP5, SRP68, CHD4, MTMR9, AQP5, STAT3, SLC25A22, TOMM22, PSMD3, SH3BP1, S100A14, MYL6, VARS1, DECR1, B2M, ALB, HNRNPA0, GOSR1, CARD10, AKR1A1, AP1M1, AP3S1, DNM2, PSPC1, S100P, SNTB2, MTA2, BPNT1, ARPC2, SNRPD3, FUBP3, MICU1, TMEM237, ASNS, DSG1, DDX21, SNX5, SYNCRIP, PPP1CC, MT-CO2, MTHFD2, CDK6, RPSA, CMPK1, RNASE1, RPL7, TIMM44, SCAMP1, PLD2, AK3, SLC25A20, RNPS1, DHRS7B, VAMP8, AKR7A2, SRM, ETFB, S100A6, LZTFL1, GCLM, PNP, CCDC6, STRAP, ACTN4, VTN, CKAP5, FIS1, TAF15, EIF4H, SUCLA2, HINT1, SPTLC2, TOR1AIP1, MAP2K2, ADAR, ITGA3, PLOD3, SWAP70, PPP1R7, MRPS35, YARS2, CCDC47, CAPS, VPS35, XRN2, TBL2, TJP2, CFL2, MCM5, HNRNPR, CA2, COX4I1, AP1G1, MYO1C, RAB8B, ATXN10, PON2, ZRANB2, CCDC40, PGD, NQO2, ACTR3, EHD2, ATP6V1G1, IPO7, GOLGA2, NAGK, PRPF40A, ACAD8, LMNB1, LHPP, MYH10, KIF5B, NDUFA13, STX7, SORD, PGM3, EXD2, DNM1L, RPL32, ARFGAP3, PDLIM1, DDRGK1, PFDN1, NDUFV2, CNPY2, UBXN4, CCDC57, MYO1B, PIN1, CAST, TPT1, RPS15A, FBXO2, FXR2, EIF2S1, AIP, TAGLN2, LDHB, OCIAD2, NME1, VAPA, LAMB1, SSRP1, GLO1, ROCK2, PACSIN3, RCN1, SRP72, NT5C2, TMTC4, TMT1A, TJP3, LIN7C, ATP6V0D1, TECR, NDUFV1, VPS26B, ALOX15, ABCE1, DIAPH1, AHSA1, ARPC5, TP53BP1, ACSS2, GFM1, SPRR3, EPB41L3, MYL9, BCAR1, PITRM1, NDUFS7, MX1, SMC2, CCDC184, TM9SF3, MACF1, PSMA1, NUDT21, SLC6A14, RHCG, NDUFS4, ERP44, SCRN2, CCT3, CORO1B, IPO9, EARS2, KATNAL2, ACTBL2, TMOD3, RTN1, SRI, HNRNPAB, STXBP2, SSB, GAPDH, LGALS3, NEDD4, HMGN1, ABI1, PCNP, SCAMP3, ARHGAP17, ATP2A2, TSG101, CLIC3, IARS1, CHORDC1, GATD3, FLII, GNB2, NIPSNAP2, CPT1A, PDCD6IP, ACADS, RECQL, RCN2, FAM162A, NOLC1, XRCC5, GMPPA, ENDOD1, FKBP15, CBX3, RPS3, PPA2, CLCA4, NT5DC2, LRP1, PDXK, NUCKS1, NIPSNAP3A, EIF3H, GDI1, TAX1BP3, GOLGB1, MRPL44, EIF4G1, FMO5, ALDH3A1, VCL, NRBP1, ATAD3B, DNPEP, LSS, GYS1, PSMC1, PLXNB2, MRPL38, MYG1, HSPA4L, RBM47, OAT, NUP43, CLINT1, ACAA1, EPRS1, MYOF, CDK5, SERPINA3, RPL37A, C1orf116, ANP32B, PCBP1, RAB5C, ATP1B1, GSTK1, PLEC, ILF3, PPP1R12A, PSMB7, PRDX3, TOP2B, RPN1, DBNL, IFI16, TCOF1, ARFGAP2, SPTAN1, PSPH, TTLL12, HNRNPA3, RAB13, ATP1A1, CAPNS1, GANAB, HADH, SLC4A7, SRRM2, FXR1, BCAS2, AHCYL2, FKBP10, YIPF5, PNPT1, ARFGEF1, HSPE1-MOB4, TMX3, TMED3, PMPCB, PSMA7, RRP1, ATP5ME, STT3B, TBR1, UBA3, CAPG, PSMB9, RNF44, ITGA2, ARHGAP29, SSR4, SEC63, TMEM41B, TRIP10, ANP32A, TAP1, TUBB4A, RPS12, LRRFIP2, CLPX, BCAP31, NCSTN, CDV3, HACD3, SPRR1B, CPSF6, CSK, MYO18A, PYCR3, SLC25A24, STIM1, GUK1, VASP, EPB41L1, EXOSC7, AKR1B1, BAIAP2, AGR3, CCT6A, HSDL1, TACSTD2, ASAH1, HS2ST1, CGN, GHITM, RDH13, UFM1, RPL7A, SRPRA, PCCA, KRT9, APIP, VCAM1, BTF3L4, PCMT1, VWA5A, RAB35, ELAVL1, PLRG1, RANBP2, DNAJC3, LONP1, HEXB, PURB, YWHAZ, LGALS7, FKBP8, HCST, TMEM43, DCXR, CWC22, NPEPPS, TAP2, HLA-B, SF3B2, PSMC5, PUS1, DDX5, SUOX, SHMT2, SUCLG1, ACSL4, USO1, IDH3B, LAMC1, CPSF7, PPCS, PRKAR1A, ROPN1L, EPPK1, ADAM10, CTNNA2, NUP35, CYB5A, RALY, DCAF8, STAU1, NAE1, STK24, ME1, SDHB, MSH2, CAD, GPX1, SERBP1, RPL15, DHCR7, PPA1, CPT2, INPP4B, WARS1, RPRD1B, SUGT1, SLK, RO60, FARSA, APMAP, ALCAM, RAB11FIP1, GOT1, UNC93B1, RHOC, NFKB2, DBT, SYNDIG1, MGST1, HSPB1, HDHD5, IARS2, EPHA2, KRT80, FLNA, HIBADH, RTRAF, TOMM70, ATP6V1E1, CTNND1, NUP54, U2AF1, UBAP2L, ATP6V1A, UAP1, GLRX, AP2B1, AKR1B15, SH3GL1, MVP, MRPL49, NSF, AASDHPPT, F11R, OLA1, CCT2, AP3M1, COTL1, TM9SF4, YWHAQ, PSMD9, EIF4E, LMNA, CYC1, PA2G4, CDC42, ARL3, CASP3, NFKB1, FLNC, EHD4, FDXR, COPG1, POLR2B, SNX1, HACL2, RBM3, CHMP2B, TSFM, EXOC7, ACADSB, ARPC5L, MRI1, PPIA, TOMM40, GORASP2, DLST, RRBP1, PBXIP1, DPP7, GNAS, OXSR1, SCEL, PDIA6, NDUFS2, TOP2A, IRF6, HNRNPUL1, PFAS, RAI14, KRT4, HSP90AA1, RPL38, PABPN1, COX20, ELOB, COX5A, IDH3G, POLR1C, KRT2, POLDIP2, SH3PXD2B, PRPH, CD46, EMC10, GLG1, ILF2, PUF60, PPM1A, ACOX1, PSMD13, DIABLO, MTCH2, NDRG1, UBE2Z, KRT18, XPNPEP3, NT5C3B, IMPA1, KRT1, GET3, SF1, STIP1, DUT, EIF5, PSMD11, YWHAH, CYRIB, NBEAL1, LRRFIP1, SRD5A3, ACTR10, RDH10, RPL18, FUS, ERAP1, FAM50A, AGPS, SNRPD1, UBA6, CSRP1, RPL21, H1-0, YWHAG, VPS29, EEF2, FLOT2, LMO7, TPP2, FDPS, LYN, GOLGA5, HMGB2, HSD17B8, ACOT13, MVD, ARHGAP1, TMEM165, HNRNPU, IRGQ, LIMA1, TACO1, CRIP2, NUDT2, FTL, MARCKSL1, EMD, NAP1L4, BTF3, PSAT1, VDAC3, SRP19, MRPS5, IFT27, PYGB, ATAD5, ALDH2, COX17, STAT1, SF3B1, POF1B, ADA, UBA1, ATOH7, FSCN1, NUMA1, MAP4, IVL, AK4, TRAP1, PSMD8, RAB3D, PCM1, LRPPRC, TARS1, HCCS, DSC1, ARF4, CISD1, LTA4H, COPS6, KTN1, RPS3A, SUPT16H, SH3BGRL, ATP6V1H, HUWE1, RPL11, NUTF2, RPL29, FARSB, FH, MPP7, SLC25A6, EZR, USP15, NDUFS3, DDX46, DERA, AP3B1, MESD, IDH2, HINT3, ANXA11, GSTM3, ACAT1, CCT4, AP1M2, S100A11, MOV10, MYO6, PALLD, NUCB1, DDX6, OSBPL10, OSBP, BCKDHB, DHX15, EXOC8, LSM4, NCCRP1, PRDX2, DCTN6, CAV1, OSTC, TST, BCLAF1, RPL19, THEM6, VPS13C, RRAGC, TXNDC12, NHERF2, MATR3, UBR5, PDIA4, NOP58, ACSF2, EIF4A3, SARNP, LEMD2, PSMB1, ATP6V1C1, CCDC43, ATL3, SLC7A5, GMPPB, SUMF2, ADD3, RAP1B, RAB5A, HMOX2, KRT16, RACK1, CHCHD3, PPME1, PGAM5, CNOT12, CAPZA2, GNS, PTGES2, TPD52L2, PIP4K2C, PLD3, PRPF8, PPP6C, HIBCH, CLTB, LGALS1, KRT23, MCM2, PNN, PTCD3, ATP5F1A, PEBP1, PRMT5, AGFG1, TUBB4B, QDPR, RPL35, SYTL1, HSP90B1, PKM, CSTB, VILL, KYNU, RPL30, OSBPL3, RCC1, UTS2, GIPC1, KPNB1, DYNC1H1, RAB14, CBR4, LARS1, RAD23B, SRP54, WDR1, MTPN, C1orf87, TUBA1C, DGLUCY, MEAK7, FBP1, PCK2, ARHGDIB, HAGH, COPE, THRAP3, STEAP4, C1QBP, PSMC2, SLC2A1, SND1, IMMT, RPL18A, TRIM29, AKR1B10, SQSTM1, CNBP, MRPS22, YWHAB, COPS5, MAT2A, MRPL1, LPCAT1, DKC1, HSDL2, RAE1, DARS1, ITPR3, GSR, CLNS1A, MAP2K1, JUP, DPYSL3, HSPD1, TGM1, RPL12, SH3BGRL3, PFN2, PSMF1, FAM120A, PIP4P1, SPATA18, ANXA4, AHCYL1, PARP1, SPCS3, UBXN1, CYP4X1, HLA-C, COPS4, PITPNA, CSDE1, CNN3, IST1, XRCC6, CDIPT, DDI2, FTH1, RBBP9, PRMT1, PSMA3, HNRNPA2B1, ARL1, COLGALT1, CUL5, DNAJA1, NUDCD2, IFNA2, SPTBN2, SERPINB6, PPP1R13L, HEBP2, SF3A1, NASP, VKORC1, CASP1, NUDT9, PRDX4, MMUT, IDI1, MAPK1, HTRA2, S100A2, TAGLN, TMPO, STOML2, NIBAN2, UFL1, RPS21, EIF3G, CPNE3, LDLR, PGAM1, ANKRD35, COX6B1, ACTR2, H1-6, DNASE2, BASP1, DSG3, UBAP2, ABCD3, EEF1B2, ETHE1, NHERF1, AIMP1, HMGCS1, CLPTM1, CUL3, CAND1, SAP18, CNBD2, PML, NAPA, CCAR2, DPM1, CSTA, SUMO1, HSPA5, ARFIP1, RUFY1, RAB18, UCHL5, APEH, HSD17B10, AASS, CLIC1, AP1S1, HEXA, GNAI2, PMM2, DNAJC10, FMR1, YARS1, MDH1, ALDH16A1, ADSS2, UBA2, AP2M1, TMX1, DBN1, MDH2, PRXL2A, GLA, MTAP, SETD7, HADHA, USP5, PFKP, ERO1A, RUVBL1, GAA, EIF3L, RPL35A, NIT1, NONO, DDOST, TMX2, TKT, KYAT3, LARP1, LSM2, RUVBL2, RAP1GDS1, LCLAT1, CTSB, SERPINB13, ACLY, BPNT2, RPA1, PDHB, GALK1, FASN, PSMB10, SNRPB2, AHNAK2, TXNRD2, SORL1, TOMM20, ZC3H15, TFG, PFKFB3, AP2A1, PRODH, CLPB, SH3PXD2A, RPL22, MYDGF, PGM1, ADD1, RPS18, PPP2R2A, ATG3, FAH, NAPRT, GRSF1, TRA2A, SERPINB3, CARM1, H2BC21, MCM3, RPL10, MTHFD1L, CCT6B, KIF13B, INF2, SLC2A6, EMC1, NME3, OGA, CLUH, GALE, PSME1, EIF3K, ITGB4, GLRX5, H3-7, SYNE2, MAK16, SPRYD4, SQOR

Column: 41525_2021_217_MOESM8_ESM.xlsx-LSLC-EXO-Table_S6_The_lists_of_exosomal-enriched_proteins
Caption: In comparison with intracellular proteomic profiles, we identified 302 and 2**7**  Supplementary Data 7
Genes (293): ELAVL3, KCNMB1, APP, LAMC1, WNT7A, PRR36, COL6A1, OR10H1, TBC1D28, MEX3A, SLITRK2, KCNJ15, SPACA6, LRP1, SCN3A, APOC2, CD40LG, NET1, VGF, MYT1, DGKB, PODN, SAMD12, SYN3, FBN2, NCAM1, KMO, NHSL2, NRP1, SYNPO2L, ANKEF1, HHLA2, KRABD5, BORCS8, TRPM4, SLITRK3, ETHE1, PCDH10, SULT1B1, GPR173, SRCIN1, IGSF8, LAMB2, JAKMIP2, DUX4, SLC22A9, BTNL9, THBS4, COL6A3, SPARCL1, PLEKHA6, DMRTC1B, SDK2, PRR9, PAX5, BGN, MFAP1, FGF10, FBLN2, GOLGA6L1, RD3, SCPEP1, GAD1, RASA4, TMEM178A, SHANK1, TRIM71, XKR4, NUPR1, IGFALS, CCDC13, ZNF366, PKNOX2, TRHDE, TMPRSS4, PTRH1, CLU, SYN2, ONECUT3, MYO5A, ANKMY1, CLIC6, FCGR2A, CHST3, VCP, AEBP1, RPH3A, CDK15, MT-CYB, TPM4, GPR149, FAM131B, NFASC, KLHDC7B, ANP32B, TAC4, OR51I2, MPEG1, CLEC2B, MOBP, COL1A2, LTBP3, HSPG2, MVP, DPP6, EYA3, OR10H5, CALR, PNLIPRP1, OLR1, NPAP1, MROH2B, SLC15A3, CECR2, AFAP1L2, GFRAL, FSIP2, FBXL2, GABRG2, FAM167A, SPOCK2, IFT81, CATSPERG, CD247, INKA2, FAM120C, MZB1, SEMA6D, PTX3, MOV10, HOXB8, MFGE8, EFEMP1, ARK2C, INTS1, MAFF, GLYR1, IRF2, PLXNA4, LRP2, RFX4, NCAM2, GOLM1, CSTPP1, ITGB2, LTBP1, HNRNPA1L3, IQUB, IQCJ-SCHIP1, HTRA1, SSX2B, LSAMP, TSKU, KCNQ2, KSR2, ZNF385D, NID2, PPP2R2B, BTBD9, TNC, KCNJ5, HBB, SMOC1, FOXI2, MYOCD, SEPTIN4, GABRA2, USO1, GPR85, SPP1, AGRN, KDELR1, MELTF, TTBK1, HMGA2, SCN2B, SHROOM4, SMG9, CHRNA4, PLTP, CFAP54, IGF2, RFX2, STRA8, WNT9A, TMEM45A, F10, TENM4, EDIL3, CACNA1E, CAPN13, TTC7B, DMRTC1, PRG4, GFAP, NEO1, GNPTG, PLEKHS1, CLEC11A, CFAP97D1, GPC2, RYR1, NID1, CD180, SPARC, PAQR9, SSC5D, ST3GAL1, GABRA1, MROH7, ADAMTSL3, PPM1E, PTCHD1, STUM, MT-ND5, EIF3L, TNS1, SPOCK1, LAMB1, EXOC3L4, TGFBI, RPL10L, OSR1, RUNX1T1, CAMK2N1, ADRA1A, THBS1, PRB1, PTMS, OR2V2, CDH6, ZIC3, RPS6KA6, LAMA1, SSX5, MAF, GOLGA6L6, ADAP1, MLYCD, FN1, GNG7, OR1I1, SH3PXD2A, FAM180B, ADIPOQ, KCNJ2, ZNF66, LHFPL4, CHN2, SDF4, PROX1, POPDC2, RPL18, SIGLEC10, AGO2, DRC5, SAMHD1, OR4F17, MUC12, ANKLE1, GPC1, ACKR2, NUCB1, GRIN2B, PLEKHG4B, REEP5, MEOX2, KLK4, ZNF347, ASGR1, LGALS3BP, GUCY1A2, PRKCSH, ABCA13, OR14J1, VCAN, KCNK10, SYT14, ECM1, RAB13, LRRC7, SAMD14, NMNAT3, ZSWIM9, ENO3, GOLGA8G, SLC2A11, MT-ATP8, PCOLCE2, SHISA9, FAM9A, PPIAL4G, ONECUT1

Column: 41525_2021_217_MOESM8_ESM.xlsx-LBC-EXO-Supplementary_Data_7_The_lists_of_exosomal-enriched_proteins
Caption: In comparison with intracellular proteomic profiles, we identified 302 and 2**7**  Supplementary Data 7
Genes (261): SETD7, F10, SIAE, CDH13, IGFBP2, SCG2, STC1, PRSS23, DCD, FLOT1, GBA1, SMOC1, RAB5A, ITGBL1, DNTTIP2, GPC1, EDIL3, CHGA, PLVAP, SEMA3D, PPT1, HSP90B1, NEO1, TFPI, LRP1, SPOCK1, FSTL4, FGG, ESM1, COL12A1, OLFML2A, NRDC, PLTP, TUBB4A, RAB8B, GNPTG, SPOCK2, CNTN1, ITGB5, DAG1, GAS1, EFEMP1, P4HB, NRXN1, CLU, ASPH, P4HA2, USP11, IL1RAP, VTN, CD248, NAP1L5, ATP6AP2, ITGA6, S100A9, SRGN, SLC16A1, C8B, CTSC, SPTLC2, BMP1, COL5A1, TOR3A, MYLK, IGFBP4, NID1, CLSTN1, LAMA5, YBX3, NUP35, SSC5D, CDH11, PBXIP1, RANGAP1, UBAP2L, P3H2, P3H1, KPRP, TAGLN2, THBS4, MOV10, NPM1, FBLN2, IGSF8, LRRFIP1, PPM1G, SCD, NUCB1, ARIH2, PTGFRN, PEF1, P4HA1, ADSS1, CSPG4, PAM, ENO3, DSC1, HSPG2, GSK3B, GASK1B, PLOD1, LTBP1, PTPRG, TIMP1, SLC67A1, CFH, SUCO, LAMC1, FMOD, HLA-A, HTRA1, COL1A1, NOL3, REEP5, CTSF, PCOLCE2, IGBP1, ATP2B4, NCAM2, SLC12A2, MINK1, SET, RBP4, DOCK1, ADAM9, DSG1, ANP32E, TSKU, COL11A1, TTC27, HMGN5, COL1A2, NRP2, NUCKS1, USO1, ATP5F1D, SDF4, GOLIM4, TGFBI, SLC44A1, SRPX, CLEC11A, PDIA4, CFD, HABP2, PTMS, EEF1B2, ST3GAL1, PDGFRL, GANAB, SPARC, FLYWCH2, HSP90AA1, NAP1L4, QPCT, EIF3L, F9, RBBP5, CNPY4, CALR, MFGE8, IGFBP3, CDH6, NEU1, SMG9, PTPRZ1, DYSF, GOLM1, COL11A2, CEBPB, COL5A2, MFAP1, SEZ6L2, TNC, SEMA3A, LAMB1, LAMA1, APP, SRPX2, FST, ANP32A, MATN3, NUCLEOLIN, AEBP1, BASP1, CAVIN1, TNXB, ST8SIA4, ANGPTL4, TPM4, CALU, GATD3, MLF2, ACTR1B, UXS1, MICOS13, PRKCSH, SIL1, NRP1, MVP, MAGED2, APOB, APLP2, BCCIP, SCPEP1, AGRN, TMEM41B, COL6A3, COTL1, SLC16A4, NCAM1, MCAM, CRTAP, NTN4, RAB24, HAPLN1, B4GALT1, SAFB, APOC3, VGF, PAXBP1, MELTF, KAZALD1, HPD, FABP1, IGFALS, CACNA2D1, OXSM, SPARCL1, PCSK2, LAMB2, TGFB2, SERPINE2, GLA, NID2, CHST3, RCN2, INTS1, ITGAV, LGALS3BP, ECM1, FN1, EEF1D, SLC16A6, SDR16C5, VCAN, COL8A1, S100A8, PTX3, VCP, PPP1R12A, CD109, ACAN, PLXNB2, COL6A1, THBS1, C1S, CHST14, CP, SPP1, OS9
